Paper: PMC5410358
Gene lists read by software from the paper's tables and supplementary files (Rummagene). Names were converted to human gene symbols, whatever the organism studied; row order is not kept.

Column: oncotarget-08-23978-s003.docx-0-PRIMARY_META-ANALISYS_1
Caption: The results of data meta-analysis are comprehensively reported in the online **Supplementary Table S3**
Genes (14): BMAL1, BMAL2, CLOCK, CRY1, CRY2, CSNK1E, NPAS2, NR1D1, PER1, PER2, PER3, RORA, RORB, TIMELESS

Column: oncotarget-08-23978.nxml--Gene_Symbol
Caption: significant associations identified by meta-analysis, the level of summary evidence was intermediate in 13 (**2**)  Meta-analysis results: genetic variants significantly associated with cancer riskCLOCKCRY2NPAS2PER1PER2PER3RORARORB
Genes (8): CLOCK, CRY2, NPAS2, PER1, PER2, PER3, RORA, RORB
